Paper: PMC8248530
Gene lists read by software from the paper's tables and supplementary files (Rummagene). Names were converted to human gene symbols, whatever the organism studied; row order is not kept.

Column: fgene-12-697471.nxml--Gene_markers
Caption: addition, we studied the correlation between PER1 and different T cell subgroups of maker (**Table 5**)  Correlations between PER1 and different T cell subgroups of makerSTAT4STAT1IFNGTNFCXCL13HAVCR2BHLHE40CD4IL21STAT3IL17AFOXP3CCR8STAT5BTGFB1FGFBP2FCGR3ASELLTCF7PDCD1DUSP4GZMKGZMACD69ITGAECXCR6MYADMTIGITLAYNIL2RACTLA4TNFRSF9IL7R
Genes (33): BHLHE40, CCR8, CD4, CD69, CTLA4, CXCL13, CXCR6, DUSP4, FCGR3A, FGFBP2, FOXP3, GZMA, GZMK, HAVCR2, IFNG, IL17A, IL21, IL2RA, IL7R, ITGAE, LAYN, MYADM, PDCD1, SELL, STAT1, STAT3, STAT4, STAT5B, TCF7, TGFB1, TIGIT, TNF, TNFRSF9
